Paper: PMC10159366
Gene lists read by software from the paper's tables and supplementary files (Rummagene). Names were converted to human gene symbols, whatever the organism studied; row order is not kept.

Column: oncotarget-14-28409.nxml--Gene; oncotarget-14-28409.nxml--Unnamed_0
Caption: LY6 genes. The results from the ChIP-seq and GeneHancer data analyses are shown in **Table 3**  Human LY6 gene regulationLY6ELY6LLY6DLY6KLY6HSLURP1LYPD1LYPD2LYPD3LYPD4LYPD5LYPD6LYPD6BLYPD8LYPD9PLYNX1CD59GMLGPIHBP1LY6G5BLY6G5CLY6G6CLY6G6DLY6G6FPLAURPSCA
Genes (25): CD59 GML GPIHBP1 LY6D LY6E LY6G5B LY6G5C LY6G6C LY6G6D LY6G6F LY6H LY6K LY6L LYNX1 LYPD1 LYPD2 LYPD3 LYPD4 LYPD5 LYPD6 LYPD6B LYPD8 PLAUR PSCA SLURP1
